Paper: PMC11757128
Source: Rummagene, which extracts columns of genes from supplementary tables. Genes are given as human symbols even where the study used another organism, and not in the table's order.

Column: Table1.docx-4-p-values
Genes (5): CCL2, CCL5, CXCL10, IL10, IL6
